Paper: PMC11280162
Source: Rummagene, which extracts columns of genes from supplementary tables. Genes are given as human symbols even where the study used another organism, and not in the table's order.

Column: pone.0304528.s017.xlsx-S3_Table-GENE
Genes (10): ARRDC2 FSIP1 HAO2 HS6ST3 HSD3B2 KCNN1 NEDD4 THBS1 TMCO5A TRD

Column: pone.0304528.s018.xlsx-S4_Table-GENE
Genes (9): FSIP1 HAO2 HS6ST3 IDH3B NEDD4 SMCHD1 TMCO5A TTC5 ZNF304

Column: pone.0304528.s021.xlsx-S7_Table-GENE
Genes (10): C9orf72 CD2AP CERS2 CERS5 CTSB EPHA4 RAB10 SORT1 UGGT2 VPS29

Column: pone.0304528.s022.xlsx-S8_Table-GENE
Genes (10): C9orf72 CERS2 NAGLU PTDSS1 SGPL1 SOAT1 UGCG UGGT2 UGT8 VPS26A
